Paper: PMC7310917
Gene lists read by software from the paper's tables and supplementary files (Rummagene). Names were converted to human gene symbols, whatever the organism studied; row order is not kept.

Column: medi-99-e20057-s001.xls-Gout_or_UC_related_loci_in_EAS-REPORTED_GENE_S
Caption: Supplemental Digital Content
Genes (25): ABCG2, ALDH2, BCAS3, BICC1, CNIH2, CUX2, GCKR, GPLD1, HNF4G, IGF1R, LRP2, MAF, MAP3K11, MUC1, NIPAL1, NRXN2, RSPO3, SBF2, SHLD2, SLC14A2, SLC17A1, SLC22A12, SLC2A9, USP34, ZNF318

Column: medi-99-e20057-s001.xls-Gout_or_UC_related_loci_in_EAS-MAPPED_GENE
Caption: Supplemental Digital Content
Genes (29): ABCG2, ALDH2, BCAS3, BICC1, CNIH2, CUX2, GCKR, GPLD1, HNF4G, IGF1R, LRP2, MACROD1, MAJIN, MAP3K11, MUC1, NDUFAF6, NIPAL1, NRXN2, PDZK1, PKD2, PYGM, RNF115, SBF2, SHLD2, SLC14A2, SLC17A1, SLC2A9, USP34, ZNF318

Column: medi-99-e20057-s001.xls-EAS_loci_within_captured_region-REPORTED_GENE_S
Caption: Supplemental Digital Content
Genes (9): ABCG2, ALDH2, CNIH2, GCKR, GPLD1, MUC1, SLC17A1, SLC22A12, SLC2A9

Column: medi-99-e20057-s001.xls-EAS_loci_within_captured_region-MAPPED_GENE
Caption: Supplemental Digital Content
Genes (10): ABCG2, ALDH2, CNIH2, GCKR, GPLD1, MUC1, NRXN2, PYGM, SLC17A1, SLC2A9
